Paper: PMC9022252
Source: Rummagene, which extracts columns of genes from supplementary tables. Genes are given as human symbols even where the study used another organism, and not in the table's order.

Column: 12885_2022_9479_MOESM1_ESM.xlsx-Table_S12-Unnamed_2
Caption: corresponding threshold for PCC. Unweighted, stage-specific and stage-unique networks were subsequently constructed using the **1**  Additional file 1: Supplementary tables. An .xlsx file containing all supplementary tables listed in manuscript as individual sheets
Genes (16): AMPD3, CADPS, COX16, FOXM1, INSIG1, LOC389831, LRRC34, PCSK9, PGAP1, PUS1, SPAG4, SQLE, UBE2S, WASF1, WASF3, ZIC2

Column: 12885_2022_9479_MOESM1_ESM.xlsx-Table_S13-Unnamed_2
Genes (10): FGL2, HADHA, KBTBD11, MTUS1, PIGR, PKIG, PSD3, SLC16A14, VWA5A, ZFP3

Column: 12885_2022_9479_MOESM1_ESM.xlsx-Table_S14-Unnamed_2
Genes (1781): AASDH, AASDHPPT, ABCB10, ABCB7, ABCE1, ABHD10, ABHD13, ABRAXAS1, ACBD6, ACKR3, ACP1, ACP6, ACSL1, ACSL4, ACSL6, ACTL6A, ACTR3B, ACVR1, ACYP1, ADAT2, ADK, ADNP, ADO, ADSL, AEBP2, AGK, AGO3, AGT, AGTPBP1, AHCTF1, AHCY, AHR, AIDA, AIMP1, AIRIM, AJUBA, AK6, ALCAM, ALG10, ALG8, ALKBH2, ALKBH8, AMIGO2, AMN1, AMOTL2, AMPD2, AMZ2, ANAPC10, ANAPC4, ANAPC7, ANKIB1, ANKRD10, ANKRD26, ANKRD28, ANKRD36, ANKRD46, ANKRD49, ANLN, ANO6, ANOS1, ANP32E, ANXA5, AP3M2, APEX1, APOLD1, ARGLU1, ARHGAP11A, ARHGAP18, ARID3A, ARL1, ARL13B, ARL14EP, ARL4C, ARL5B, ARL6, ARMC1, ARMC10, ARMCX2, ARMCX3, ARMCX5, ARRDC3, ASAP1, ASB9, ASCC3, ASCL2, ASF1A, ASNS, ASNSD1, ASPM, ASXL1, ATAD2, ATAD5, ATF7IP2, ATG4C, ATIC, ATP10D, ATP11A, ATP6V1E2, ATR, ATRX, AUNIP, AURKA, AVEN, AXIN2, AZGP1, AZIN1, BACE2, BARD1, BAZ2B, BBS10, BBS2, BBS7, BBX, BCCIP, BCL11A, BCLAF1, BCOR, BET1, BEX2, BHLHE40, BICC1, BICD1, BICD2, BID, BIRC5, BLACAT1, BLM, BMAL2, BMP4, BNIP2, BOD1, BORA, BRAF, BRIP1, BRIX1, BRMS1L, BRWD1, BTAF1, BTBD8, BTF3L4, BUB1B, BUB3, BYSL, BZW2, C10orf88, C11orf96, C17orf75, C19orf53, C1GALT1C1, C1QBP, C1orf216, C2, C2CD4A, C2orf76, C4orf46, C5orf34, C8orf76, C9orf72, CACNA1D, CACYBP, CADPS2, CALU, CAMLG, CAMSAP2, CAPN7, CARNMT1, CBFB, CBLL1, CBR3, CBX1, CBX3, CBX4, CCAR1, CCDC122, CCDC138, CCDC146, CCDC15, CCDC167, CCDC34, CCDC43, CCDC59, CCDC77, CCDC86, CCL20, CCN4, CCNA2, CCNB1, CCNB1IP1, CCND2, CCNE2, CCNH, CCT2, CCT5, CCT6A, CCT6B, CD44, CD46, CD47, CD81, CD83, CDADC1, CDC16, CDC23, CDC25B, CDC40, CDC45, CDC6, CDC7, CDCA2, CDCA3, CDCA4, CDCA5, CDCA7, CDCA7L, CDCA8, CDH11, CDH3, CDK1, CDK4, CDK5RAP1, CDK6, CDK7, CDK8, CDKN1B, CDKN3, CEBPB, CEBPZ, CEMIP, CENPE, CENPF, CENPH, CENPK, CENPL, CENPN, CENPQ, CENPU, CENPW, CEP120, CEP192, CEP20, CEP290, CEP55, CEP57, CEP68, CEP72, CEP76, CEP78, CEP83, CERS6, CETN2, CETN3, CFAP20, CFAP263, CFAP36, CFAP68, CFAP97, CFI, CH25H, CHAC2, CHAMP1, CHCHD6, CHCHD7, CHD6, CHEK1, CHEK2, CHI3L1, CHN1, CHORDC1, CHSY1, CHTF18, CIBAR1, CIP2A, CISD1, CKAP2, CKAP2L, CKAP5, CKLF, CKMT2, CKS1B, CKS2, CLCN5, CLDN1, CLEC4A, CLHC1, CLK1, CLNS1A, CMC2, CMSS1, CMTM8, CNN3, CNPY2, CNTRL, COA5, COG5, COL11A1, COL12A1, COL15A1, COL1A1, COL1A2, COL3A1, COL4A1, COL5A1, COL5A2, COL6A3, COL8A1, COMMD10, COPG2, COPRS, COPS2, COPS3, COX17, COX20, COXFA4, CPAP, CPNE1, CPNE3, CPOX, CPSF3, CPSF6, CPVL, CREB3L4, CREBZF, CREG1, CRIPT, CRISPLD1, CRYZ, CSE1L, CSGALNACT2, CSRP2, CSTF1, CSTF2T, CSTF3, CTHRC1, CTNNAL1, CTNNBL1, CTPS1, CTPS2, CTSC, CTSH, CTSK, CTSV, CTTNBP2, CUEDC2, CUL4B, CWC15, CWC22, CWC27, CXCL1, CXCL10, CXCL14, CXCL2, CXCL3, CXCL8, CXXC5, CYP39A1, CYP4F3, CYP4X1, DAB2, DACH1, DACT1, DARS1, DBF4, DBR1, DCAF13, DCAF17, DCK, DCLRE1A, DCLRE1B, DCUN1D5, DDIAS, DDX10, DDX18, DDX20, DDX21, DDX27, DDX46, DDX5, DDX55, DEGS1, DEK, DENND5A, DENND6A, DEPDC1, DEPDC1B, DFFB, DGAT2, DHFR, DHX33, DHX40, DHX9, DIAPH3, DIMT1, DIPK1A, DIS3, DIS3L2, DKK3, DLGAP5, DMAC1, DNA2, DNAAF11, DNAAF2, DNAAF4, DNAJA1, DNAJC10, DNAJC19, DNAJC2, DNAJC6, DNMT1, DNMT3B, DNTTIP1, DNTTIP2, DOCK11, DONSON, DPCD, DPEP1, DPH5, DPH6, DPM1, DPY19L3, DPY19L4, DPY30, DPYSL2, DRAM1, DRC8, DSCC1, DSN1, DTL, DUS4L, DUSP10, DUSP12, DUSP14, DUSP2, DUT, DYNC1LI1, DYNC2LI1, DYNLT2B, DYRK4, E2F3, E2F5, E2F6, E2F7, E2F8, EBPL, ECT2, EDAR, EDNRA, EDNRB, EEA1, EED, EEF1AKMT1, EEF1AKMT3, EEF1E1, EFCAB7, EFHC1, EGFL6, EHBP1, EIF1AX, EIF2A, EIF2B3, EIF2D, EIF2S1, EIF2S2, EIF2S3, EIF3C, EIF3E, EIF3H, EIF3M, EIF4B, EIF5A2, EIF5B, ELOC, ELOVL5, ELP1, EMB, EMC2, EMG1, ENAH, ENC1, ENOPH1, ENOX2, ENPP5, ENY2, EPDR1, EPHB1, EPHX4, EPM2AIP1, EPSTI1, ERCC6L, EREG, ERMARD, ERP27, ESF1, ETAA1, ETFRF1, ETS2, ETV4, EVA1A, EXO1, EXOSC5, EXOSC8, EXTL2, EZH2, F2RL2, FAIM, FAM13B, FAM216A, FAM217B, FAM220A, FAM221A, FAM24B, FAM76B, FANCG, FANCI, FANCL, FAP, FARP1, FASTKD2, FASTKD4, FAT4, FBL, FBXL2, FBXL4, FBXO22, FBXO45, FBXO5, FCGR3B, FEN1, FERRY3, FIBIN, FIGNL1, FILIP1L, FIRRM, FJX1, FKBP11, FKBP7, FKTN, FMNL2, FMR1, FNDC1, FOXQ1, FREM2, FRMD5, FRMD6, FSD1L, FUBP1, FUNDC1, FUT1, FUT8, FXR1, FZD3, FZD6, FZD7, G2E3, GABPB1, GABPB2, GALNT11, GALNT6, GART, GAS2, GCA, GCFC2, GCNA, GDAP1, GEM, GEMIN2, GEMIN5, GEMIN8, GET1, GGCT, GGH, GGPS1, GID4, GIMAP2, GINS1, GINS3, GJA1, GLA, GLCE, GLIPR1, GLMN, GLO1, GLT8D1, GLT8D2, GMPS, GNL2, GNPDA1, GNPDA2, GOLT1B, GPALPP1, GPAM, GPATCH2, GPC4, GPCPD1, GPN1, GPN3, GPR137B, GPR143, GPR160, GPR180, GPR19, GPR34, GPRASP3, GPRIN3, GPSM2, GPX2, GPX8, GRAMD2A, GRHL1, GRK3, GRPEL2, GSAP, GSPT2, GSTA4, GSTO1, GTF2F2, GTF2IRD1, GTF3A, GTF3C3, GTPBP4, GYG1, GYG2, GZF1, GZMB, H2AZ1, HACD3, HACE1, HACL1, HAS2, HAT1, HAUS1, HAUS3, HAUS6, HAUS7, HDAC2, HDIP1, HEATR1, HELLS, HENMT1, HES6, HIBADH, HIKESHI, HILPDA, HJURP, HLTF, HMGB1, HMGN3, HMMR, HNRNPA1, HNRNPA3, HNRNPD, HNRNPDL, HOMER1, HPDL, HS2ST1, HSF2, HSP90AB1, HSPA13, HSPA4L, HSPBAP1, HSPD1, HSPE1, HSPH1, HTRA1, HYLS1, IARS1, ICE1, ICE2, IFI44, IFITM1, IFITM2, IFITM3, IFT22, IFT56, IFT74, IFT81, IFTAP, IGDCC4, IGFBP7, IL17RB, IL17RD, ILF2, IMMP1L, IMMP2L, IMPDH2, INHBA, INTS13, INTS2, INTS8, INTU, IPO4, IPO5, IPO7, IQCB1, IRAK1BP1, IRF2BP2, ITGA1, ITGA2, ITGB3BP, ITPR2, JADE1, JADE3, JMY, JPH1, KANSL1L, KANSL2, KATNAL1, KBTBD6, KBTBD7, KBTBD8, KCNE3, KCNH8, KCTD3, KDM1A, KDM2B, KHDC4, KHDRBS3, KIAA1143, KIAA1549, KIAA1586, KIAA1958, KICS2, KIF11, KIF14, KIF15, KIF18A, KIF18B, KIF20A, KIF20B, KIF23, KIF3A, KIF4A, KIF9, KIZ, KLF7, KLHL15, KLHL21, KLHL23, KLHL5, KLHL7, KNSTRN, KNTC1, KPNA2, KPNA5, KRABD4, KRT23, KRT80, L3MBTL3, LACTB2, LAMB1, LAMC1, LAMP3, LAPTM4B, LARP6, LBH, LBR, LCORL, LDHB, LDLRAD3, LGALS1, LGR5, LIPA, LIPG, LIPT1, LMBR1, LMNB1, LPCAT1, LPCAT2, LPGAT1, LPL, LRCH1, LRIF1, LRP11, LRP8, LRPPRC, LRRC49, LRRC58, LRRC8B, LRRC8E, LRRCC1, LSM2, LSM5, LSM7, LSM8, LTV1, LUC7L3, LUM, LY6E, LYAR, LYPD6, LYPLA1, LYPLAL1, LYRM1, LYRM4, LYSMD2, LZTFL1, LZTS3, MACC1, MAD2L1, MAD2L2, MAGED2, MAGOHB, MAK16, MALSU1, MANEA, MAP3K20, MAP3K21, MAP3K8, MAP4K3, MAP4K4, MARS2, MASTL, MATCAP2, MATR3, MBLAC2, MCAM, MCEE, MCM10, MCM2, MCM3, MCM6, MCM7, MCUB, MED4, MELK, MEST, MET, METAP2, METTL1, METTL18, METTL23, METTL2B, METTL3, METTL5, MFAP2, MGME1, MICB, MIMS2, MIOS, MIPEP, MIS18A, MIS18BP1, MITD1, MIX23, MKI67, MMD, MME, MMP1, MMP12, MMP3, MMP7, MNAT1, MND1, MNS1, MOB1B, MORC4, MORF4L2, MOSPD1, MOSPD2, MPHOSPH10, MPHOSPH9, MPLKIP, MRGBP, MRM2, MRPL1, MRPL13, MRPL15, MRPL17, MRPL19, MRPL3, MRPL32, MRPL33, MRPL36, MRPL39, MRPL40, MRPL42, MRPL45, MRPL48, MRPL50, MRPL58, MRPL9, MRPS17, MRPS23, MRPS28, MRPS30, MRPS33, MSANTD2, MSANTD3, MSH2, MSH6, MSI2, MSX1, MTCL1, MTERF2, MTERF3, MTFMT, MTFR2, MTHFD2, MTMR6, MTO1, MTR, MTRF1, MTRR, MX2, MXRA5, MYB, MYC, MYCBP2, MYEF2, MYL6B, MZT1, N4BP2L2, NAA16, NAA20, NAA25, NACA, NADK2, NAE1, NAF1, NAMPT, NANP, NAP1L1, NAP1L5, NARS2, NAT10, NBDY, NBN, NBPF20, NCAPD2, NCAPD3, NCAPG, NCAPG2, NCAPH, NCR3LG1, NDC1, NDC80, NDUFAF2, NDUFAF4, NEBL, NEDD1, NEDD4, NEIL3, NEK2, NEK5, NELFCD, NEMP1, NFAT5, NFE2L3, NFXL1, NFYB, NHLRC3, NHS, NIF3L1, NIFK, NIP7, NIT2, NKAP, NKAPD1, NKD1, NKIRAS1, NKRF, NMD3, NME1, NMI, NMU, NOA1, NOB1, NOC3L, NOD2, NOL11, NOL8, NOLC1, NOM1, NOP14, NOP2, NOP58, NOPCHAP1, NPM1, NPM3, NR1D2, NR2C1, NR2F1, NSA2, NSMCE1, NSMCE2, NT5C3B, NTAQ1, NUDCD1, NUDT1, NUDT21, NUF2, NUFIP1, NUFIP2, NUP107, NUP155, NUP160, NUP205, NUP35, NUP37, NUP42, NUP58, NUP62CL, NUSAP1, NXT1, NXT2, OBI1, ODC1, OFD1, OGT, OIP5, OLA1, OMA1, OR51E1, ORC2, ORC3, ORC4, ORC5, ORC6, ORMDL1, OSBPL3, OSBPL8, OSER1, OSGEPL1, OSTC, OTUD6B, OXSM, OXTR, PABIR2, PABPC1L, PABPC3, PACC1, PAFAH1B3, PAICS, PAIP1, PAK1IP1, PALB2, PALD1, PAN3, PARP1, PARP2, PARP8, PARPBP, PAXBP1, PAXIP1, PBK, PCDH17, PCDH18, PCDHB14, PCGF6, PCID2, PCMTD1, PCMTD2, PCNA, PCYOX1L, PDCD2, PDCD2L, PDCD5, PDGFC, PDIK1L, PDK3, PDP1, PDRG1, PDS5A, PDZD8, PEX12, PEX3, PFAS, PFDN2, PFDN4, PFDN5, PFKFB3, PFKM, PGM2, PGM3, PHF10, PHF14, PHF19, PHF20L1, PHIP, PHKA1, PHLDA1, PIAS3, PIBF1, PIGP, PIGU, PIN4, PIP4P2, PIR, PITX2, PJA1, PJVK, PKD2, PLA2G7, PLAAT3, PLAGL2, PLAU, PLCB1, PLCB4, PLEKHG4, PLEKHS1, PLK2, PLK4, PLRG1, PLS3, PM20D2, PMAIP1, PMEPA1, PNISR, PNN, PNO1, PNPT1, POC1B, POC5, PODXL, POGLUT1, POGLUT2, POGLUT3, POLA1, POLB, POLE2, POLG2, POLI, POLQ, POLR1B, POLR1C, POLR1D, POLR1F, POLR1G, POLR2D, POLR2G, POLR2K, POLR3C, POLR3F, POMP, POMZP3, POP1, POSTN, POT1, PPA1, PPAT, PPIG, PPIH, PPIL1, PPIL3, PPIL4, PPM1H, PPP1R3D, PPRC1, PPT1, PPWD1, PRC1, PRDX4, PRIM1, PRIM2, PRKDC, PRKRA, PRMT3, PRMT6, PRMT9, PRNP, PROCR, PROSER1, PROX1, PRP4K, PRPF38B, PRPF39, PRPF40A, PRPS1, PRPS2, PRRG1, PRTFDC1, PRUNE2, PRXL2C, PSAT1, PSIP1, PSMA2, PSMA7, PSMC2, PSMD14, PSME4, PSMG1, PSPH, PSRC1, PSTPIP2, PTCD2, PTCD3, PTPDC1, PTRH2, PTTG1, PUS3, PUS7, PUS7L, PWP1, PXDN, QPCT, QSER1, RAB11FIP2, RAB15, RAB23, RAB33B, RABGGTB, RACGAP1, RAD1, RAD51AP1, RAD51C, RAD54B, RAE1, RAN, RANBP17, RANBP2, RANBP6, RAP1GDS1, RAPGEF4, RASA1, RASSF10, RB1CC1, RBBP7, RBIS, RBM12, RBM12B, RBM26, RBM28, RBM39, RBM41, RBMS1, RBMX2, RBMXL1, RCBTB1, RCN1, RCN2, RECQL, RESF1, REV3L, RFC1, RFC3, RFC4, RFX7, RFXAP, RGCC, RGS1, RGS5, RHBDF2, RHOBTB1, RHOQ, RHOT1, RINT1, RIOK1, RIOK2, RIOX2, RIPK2, RLIG1, RLIM, RLN2, RMI2, RNASEH2A, RNASEH2B, RNF113A, RNF183, RNF43, ROBO1, RPA2, RPA3, RPAP2, RPAP3, RPE, RPF2, RPGR, RPGRIP1L, RPL19, RPL22L1, RPL26L1, RPL29, RPL31, RPL35, RPL36, RPL37A, RPP40, RPRD1A, RPS15A, RPS17, RPS19, RPS21, RPS24, RPS25, RPS5, RPS6KB1, RPS6KC1, RPS7, RPUSD4, RRM1, RRM2, RRM2B, RRN3, RRP15, RRS1, RSL1D1, RSL24D1, RSRC1, RUBCNL, RUVBL1, RWDD2A, RXYLT1, S100A2, S100P, S100PBP, SACK1D, SACS, SAMTOR, SAPCD2, SARNP, SASS6, SAXO6, SCAI, SCD, SCFD2, SCML1, SCML2, SCRN1, SDHAF3, SDHAF4, SEH1L, SEMA4D, SENP6, SEPHS1, SERPINI1, SESN1, SESTD1, SETD6, SGIP1, SGMS1, SGO2, SH3BP4, SHCBP1, SHISA2, SHMT2, SHPRH, SHQ1, SINHCAF, SKA2, SKA3, SKIC3, SKP2, SLBP, SLC11A2, SLC12A2, SLC12A8, SLC16A10, SLC16A4, SLC19A2, SLC1A4, SLC22A15, SLC22A3, SLC25A15, SLC25A17, SLC25A27, SLC25A32, SLC25A36, SLC2A12, SLC2A3, SLC35D3, SLC38A6, SLC39A10, SLC39A6, SLC5A6, SLC6A6, SLC71A1, SLC7A11, SLC7A5, SLC7A6, SLC7A7, SLC9B2, SLCO4A1, SLF1, SLIRP, SMAD5, SMARCA5, SMARCAD1, SMARCC1, SMC2, SMC3, SMC4, SMC6, SMG8, SMIM26, SMIM30, SMKR1, SMNDC1, SMS, SMYD3, SNAI2, SNAPC1, SNRNP48, SNRPA1, SNRPD1, SNRPD2, SNRPE, SNRPF, SNRPG, SNTB1, SNX10, SNX16, SOD2, SORD, SOX9, SP5, SPAG5, SPARC, SPATA7, SPC25, SPDL1, SPICE1, SPIN3, SPIN4, SPINK1, SPIRE1, SPP1, SPRTN, SRD5A1, SRFBP1, SRP72, SRPK1, SRPK2, SRPRB, SRPX2, SRSF1, SRSF10, SRSF11, SRSF3, SRSF6, SRSF7, SS18L1, SS18L2, SSB, SSBP1, SSX2IP, STAM, STAMBPL1, STC1, STIL, STK3, STK38L, STOX1, STRAP, STT3B, STXBP1, SUCO, SUGT1, SULF1, SULT1C2, SUPT16H, SUPT20H, SUPT3H, SUV39H2, SVIP, SYBU, SYNCRIP, SYT1, TAF1A, TAF1B, TAF1D, TAF4B, TAF9B, TARBP1, TASP1, TATDN1, TBC1D15, TBC1D19, TBC1D24, TBC1D30, TBC1D31, TBC1D4, TBC1D8B, TBCA, TBCE, TBCK, TBPL1, TBXAS1, TCEAL1, TCEAL4, TCEAL8, TCERG1, TCF19, TCFL5, TDG, TDO2, TDRD6, TEAD4, TEFM, TENT4A, TEX10, TEX30, TFAM, TGDS, TGFBI, TGFBR1, TGIF2, TGS1, THAP1, THAP10, THAP12, THAP9, THBS2, THG1L, THNSL1, THOC2, THOC7, THUMPD2, THY1, THYN1, TIA1, TIGD1, TIGD2, TIMM10, TIMM23B, TIMM8A, TIMM9, TIMP1, TIPIN, TLR2, TM4SF18, TMA16, TMEM123, TMEM126A, TMEM14A, TMEM150C, TMEM154, TMEM158, TMEM17, TMEM170B, TMEM185B, TMEM216, TMEM231, TMEM237, TMEM243, TMEM258, TMEM260, TMEM267, TMEM268, TMEM41A, TMEM45A, TMEM64, TMEM68, TMEM9, TMEM97, TMPO, TMPRSS3, TMTC2, TMTC3, TMTC4, TNFAIP6, TNFRSF11B, TNFSF11, TNFSF13B, TNFSF15, TNNI3K, TOMM20, TOMM34, TOMM5, TOMM70, TOP2A, TOPBP1, TP53RK, TPD52L1, TPR, TPRKB, TPST2, TPX2, TRAF5, TRIAP1, TRIB3, TRIM24, TRIM27, TRIM32, TRIM59, TRIP13, TRIT1, TRMT10A, TRMT10C, TRMT11, TRMT112, TRMT13, TRMT6, TRMT61B, TRNT1, TSEN15, TSEN2, TSLIG2, TSPAN5, TSPYL4, TTC14, TTC27, TTC32, TTC39C, TTC8, TTI1, TTK, TUBE1, TWIST1, TWNK, TXLNG, TXNDC16, TYW1, TYW3, U2SURP, UBA2, UBE2C, UBE2Q2, UBE2T, UBE2V2, UBFD1, UBQLN2, UBR5, UCHL3, UFM1, UGGT2, UHRF1, UHRF2, UNC5CL, UNG, UQCC6, URB2, USP1, USP31, USP37, USP45, USPL1, UTP14A, UTP15, UTP18, UTP20, UTP23, UTP25, UTP4, VBP1, VCAM1, VCAN, VMP1, VPS54, VRK1, VRK2, VSNL1, VWA8, WASHC3, WASHC4, WBP4, WDHD1, WDR11, WDR12, WDR3, WDR35, WDR36, WDR43, WDR53, WDR54, WDR5B, WDR75, WDR77, WDSUB1, WFS1, WNT2, WNT5A, WRN, WWP1, XKRX, XPA, XPO1, XPO4, XPO5, XPOT, XRCC4, YAE1, YAP1, YEATS4, YTHDF1, ZBED8, ZBTB21, ZBTB26, ZBTB41, ZBTB44, ZBTB8A, ZBTB9, ZC2HC1A, ZC3H13, ZC3H8, ZC3HAV1L, ZCCHC24, ZCCHC7, ZCCHC9, ZFAND1, ZFC3H1, ZFP30, ZFP62, ZFP69, ZFP69B, ZFR, ZFTA, ZHX1-C8orf76, ZMYM1, ZMYM2, ZMYM4, ZMYM5, ZMYND19, ZNF112, ZNF117, ZNF12, ZNF121, ZNF133, ZNF138, ZNF140, ZNF146, ZNF184, ZNF195, ZNF200, ZNF202, ZNF22, ZNF227, ZNF23, ZNF239, ZNF251, ZNF26, ZNF260, ZNF267, ZNF268, ZNF273, ZNF275, ZNF280B, ZNF280C, ZNF281, ZNF30, ZNF302, ZNF311, ZNF318, ZNF32, ZNF322, ZNF337, ZNF33B, ZNF354A, ZNF354B, ZNF367, ZNF420, ZNF432, ZNF473, ZNF485, ZNF502, ZNF511, ZNF532, ZNF550, ZNF558, ZNF559, ZNF565, ZNF567, ZNF571, ZNF572, ZNF597, ZNF600, ZNF623, ZNF639, ZNF670, ZNF680, ZNF700, ZNF711, ZNF736, ZNF738, ZNF770, ZNF780A, ZNF782, ZNF792, ZNF805, ZNF83, ZNF84, ZNF850, ZNHIT3, ZNHIT6, ZNRF3, ZPR1, ZSCAN16, ZSCAN31, ZUP1, ZWILCH, ZWINT, ZXDA, ZZZ3

Column: 12885_2022_9479_MOESM1_ESM.xlsx-Table_S15-Unnamed_2
Genes (16): ANKRD36B, COL10A1, CXCL11, DDHD2, DUSP4, GUCY1B1, HS6ST2, IFI16, KLK6, LGR6, MNDA, SLC28A3, STC2, TCN1, TUBA1A, ZNF185

Column: 12885_2022_9479_MOESM1_ESM.xlsx-Table_S16-Unnamed_2
Genes (1332): A1CF, ABCA8, ABCC3, ABCG2, ABHD17A, ABHD17C, ABHD3, ABI3BP, ABL1, ABR, ACAA1, ACAA2, ACACB, ACADS, ACADVL, ACKR1, ACO2, ACOT11, ACOX1, ACOX3, ACP2, ACSF2, ACSS2, ACTB, ACTN4, ACTR1A, ACVRL1, ADAP1, ADAT3, ADCY6, ADCY9, ADH1A, ADH1B, ADH1C, ADIPOR2, ADM, ADORA2B, ADTRP, AGPAT2, AGR2, AHCYL2, AHNAK, AIFM2, AIFM3, AK1, AKAP13, AKAP19, AKAP7, AKR1B10, AKR1C3, AKR7A3, ALAS1, ALDH3A1, ALDH3A2, ALDOA, ALPI, AMN, ANG, ANK3, ANKRD40CL, ANKRD9, ANKS4B, ANO10, ANO5, ANPEP, ANTKMT, ANXA11, AOC1, AP1B1, AP1M2, AP2A2, AP5S1, APLP2, APOBR, APPL2, AQP11, AQP8, ARF3, ARF6, ARHGAP17, ARHGAP44, ARHGDIA, ARHGEF16, ARHGEF18, ARL14, ARMC7, ARPC4, ARPIN, ARRB1, ARRDC4, ARSA, ASAP3, ASB8, ASCC2, ASS1, ATF3, ATG4A, ATG4D, ATG9A, ATL1, ATOH1, ATOSB, ATP13A2, ATP1A1, ATP2A3, ATP2B1, ATP6V0A1, ATP6V0C, ATP6V0D1, ATP8A1, ATP8B1, AVPI1, B3GALT4, B3GALT5, B3GNT3, B3GNT6, B3GNT7, B3GNT8, B4GALNT2, B4GALNT3, BAD, BAG1, BAIAP2L1, BAK1, BCAR3, BCAS1, BCHE, BCL7B, BDKRB1, BDKRB2, BEST2, BEST4, BEX4, BHLHE41, BICDL2, BIRC3, BLOC1S1, BLVRB, BMP2, BMX, BRINP3, BRMS1, BSG, BTBD3, BTBD6, BTNL3, BTNL8, C11orf24, C11orf86, C16orf54, C19orf33, C1QTNF12, C1orf115, C1orf116, C1orf21, C1orf210, C1orf226, C2orf72, C3orf52, C6orf136, C6orf47, C7, C8G, C9orf152, CA1, CA12, CA2, CA4, CA7, CAB39, CACFD1, CALM1, CAMK2D, CAMK2N1, CAMSAP3, CAMTA2, CANT1, CAP1, CAPG, CAPN15, CAPN5, CAPN8, CAPN9, CAPNS1, CAPZB, CASP5, CASP7, CBLC, CCDC107, CCDC68, CCDC80, CCDC85C, CCDC9B, CCL19, CCL23, CCL28, CCL5, CCN3, CCNG2, CCNJL, CCNYL1, CD14, CD151, CD177, CD1D, CD59, CD63, CDA, CDC42EP4, CDC42EP5, CDC42SE2, CDC50B, CDH1, CDH17, CDHR2, CDHR5, CDIP1, CDK2AP2, CDKN1A, CDKN2B, CDX1, CDX2, CEACAM1, CEACAM7, CEP170B, CERK, CES2, CES3, CFD, CFLAR, CGN, CHCHD10, CHD3, CHFR, CHGA, CHKA, CHKB, CHMP1A, CHMP1B, CHMP2A, CHMP2B, CHMP6, CHP1, CHP2, CHRDL1, CHST5, CIB1, CIDEB, CIDEC, CILP, CIPC, CIRBP, CITED2, CKB, CLCA1, CLCA4, CLCN2, CLDN23, CLDN3, CLDN5, CLDN7, CLDN8, CLIC3, CLIC5, CLIC6, CLIP2, CLK3, CLMN, CLN3, CLPTM1, CLRN3, CLSTN1, CLTB, CLU, CMBL, CNGA1, CNKSR1, CNNM2, CNNM4, CNPPD1, CNTN3, CNTN4, COG7, COL17A1, COPG1, CORO1B, CORO2A, COX8A, CPM, CPNE2, CPNE5, CPNE8, CPT1A, CPT2, CPTP, CR2, CRACD, CRAT, CREB3, CREB3L1, CRIP1, CRK, CRY2, CSRNP1, CSRP1, CTDNEP1, CTDP1, CTDSP1, CTDSP2, CTSA, CTSD, CTSE, CTSS, CWH43, CXCL12, CXCL13, CXXC1, CYB561A3, CYB5R3, CYBRD1, CYCS, CYP2C18, CYP2J2, CYP3A5, CYP4F12, CYSTM1, DAP, DAPK2, DCAF11, DCTN1, DDAH2, DDX60, DEDD2, DEGS2, DENND2A, DENND2B, DEPDC5, DGAT1, DGKA, DGKD, DHCR24, DHDDS, DHRS1, DHRS11, DHRS3, DHRS7B, DHRS9, DISP2, DMAP1, DNAI4, DNAJC11, DNAJC22, DNM2, DOK4, DOLPP1, DPP4, DPT, DSC2, DSG2, DUSP1, DUSP5, DYRK2, ECE1, ECH1, ECHDC2, ECI2, ECRG4, EDEM1, EDF1, EDN3, EEIG1, EFHD2, EFNA2, EFNA5, EFNB2, EGLN3, EHBP1L1, EHD1, EHD4, EHHADH, EIF4E3, ELF4, ELMO3, ELOVL6, EMP1, EMP3, ENDOD1, ENTPD3, ENTPD5, ENTREP1, ENTREP2, EPAS1, EPB41L3, EPB41L4A, EPHA2, EPHA4, EPHX1, EPHX2, EPN3, EPS8L1, EPS8L3, ERLN, ERN2, ESPN, ETFB, ETFDH, ETHE1, EYA2, EZR, F11R, F2RL1, FA2H, FAAH, FABP2, FAM107A, FAM107B, FAM114A1, FAM234A, FAM32A, FAM3D, FAM43A, FAS, FBLIM1, FBLN2, FBXO32, FBXW5, FCGBP, FCGRT, FDCSP, FFAR4, FGD4, FGFBP1, FHIP1B, FHL1, FHL2, FKBP2, FLII, FLNB, FLVCR2, FMO4, FMO5, FOS, FOSL2, FOXA3, FRAT1, FRMD1, FRMD3, FTH1, FUCA1, FUT2, FUT3, FUT6, FXYD3, FZD5, GABARAP, GABARAPL1, GAK, GAL3ST1, GALM, GALNT12, GAREM1, GAS2L1, GAS6, GBA2, GBA3, GBP3, GCG, GCNT2, GCNT3, GDA, GDE1, GDPD2, GDPD3, GGT6, GGTLC1, GHR, GINM1, GIPC1, GK, GLDN, GLIPR2, GLTP, GNA11, GNAI1, GNB1, GNE, GNG12, GOLGA2, GOLM1, GOT1, GPA33, GPAA1, GPAT2, GPAT3, GPD1L, GPER1, GPR15LG, GPR39, GPRC5A, GPRIN2, GPS2, GPT, GPX3, GRAMD2B, GRAMD4, GREM2, GRN, GSDMB, GSDMD, GSKIP, GSTZ1, GTF2F1, GUCA2A, GUCA2B, GUCD1, H1-2, H2AC6, H2BC12L, H2BC5, H3C6, HAGH, HBB, HBEGF, HDHD3, HEATR5A, HECTD3, HEPACAM2, HEXIM1, HEY1, HGD, HHLA2, HIGD1A, HK1, HLA-B, HLA-C, HLA-E, HLA-F, HLA-G, HMGCL, HMGCS2, HMOX1, HOXB13, HOXD1, HPGD, HPSE, HRCT1, HSBP1L1, HSD11B2, HSD17B2, HSD3B2, HSPA2, HSPB1, HYAL1, HYI, ID3, IDH3A, IDH3G, IFI35, IFNGR2, IGFBP4, IGFBP6, IGSF8, IGSF9, IL10RB, IL18, IL1R2, IL22RA1, IL2RG, IL32, IL3RA, IL4R, IL6R, ILDR1, ILK, IMPA1, IMPA2, INAFM1, INAVA, INPP1, INPP5J, INPP5K, INSL5, IQGAP2, IRAG2, IRF2, IRF6, IRF7, IRF9, ISG20, ISX, ITGA3, ITLN1, ITM2A, ITM2C, ITPKA, JAM2, JOSD1, JPT1, JUNB, JUND, JUP, KAT2B, KATNIP, KCNK1, KCNK5, KCNK6, KCTD10, KCTD12, KCTD5, KCTD9, KDELR1, KHNYN, KIAA0513, KIF13B, KIF1C, KLB, KLF13, KLF4, KLF6, KLF9, KRCC1, KRT19, KRT20, KRT24, KRT8, LAD1, LAMA1, LAMB3, LASP1, LDHD, LDLRAP1, LEMD2, LETM1, LGALS2, LGALS3, LGALS3BP, LGALS4, LGALS9, LGALSL, LHFPL2, LIMA1, LIMK2, LIPH, LITAF, LLGL2, LMNA, LMNTD2, LPAR1, LPAR5, LPCAT4, LPIN2, LRFN3, LRP10, LRRC1, LRRC19, LRRC66, LRRC75A, LSR, LTF, LTK, LXN, LYPD8, LYPLA2, MAB21L3, MACIR, MALL, MAMDC2, MAMDC4, MAN2B1, MAN2B2, MAOA, MAP2K2, MAP7D1, MAPK13, MAPK3, MAPK7, MARCKS, MARK2, MARVELD3, MAST2, MAST3, MAVS, MB, MBOAT1, MCOLN1, MCOLN2, MCU, MDK, ME2, MED11, MED16, MEIS1, MEP1B, METRNL, MFAP4, MFAP5, MFSD11, MGAT1, MGAT4A, MGAT4B, MGLL, MGP, MIA3, MICAL1, MICAL2, MIDEAS, MIER3, MIGA2, MINDY1, MINK1, MISP, MKNK2, MLF2, MLPH, MLX, MMP15, MMP24OS, MMP28, MMRN1, MNMIP1, MOB2, MOB3A, MOB3B, MOGAT2, MOGAT3, MPC1, MPI, MPND, MPPE1, MPST, MS4A12, MS4A8, MST1R, MT1E, MT1F, MT1G, MT1H, MT1HL1, MT1M, MT1X, MT2A, MTF1, MTM1, MTMR11, MUC1, MUC12, MUC13, MUC17, MUC2, MUC20, MUC4, MUC5B, MUL1, MVB12A, MVP, MXD1, MXI1, MYD88, MYH14, MYH9, MYO15B, MYO1A, MYO1C, MYO1D, MYO1E, MYO5B, MYO5C, MYOF, MYOM1, MYORG, MYZAP, NAA60, NAAA, NAALADL1, NADK, NAGA, NAGPA, NAP1L2, NAPA, NAPRT, NAT1, NAT2, NBEAL1, NBL1, NBPF1, NCEH1, NCOA1, NDN, NDRG1, NECTIN2, NEDD4L, NEDD9, NELFB, NELL2, NEU4, NEURL1B, NFE2L1, NFKBIA, NHERF1, NHERF4, NHSL3, NIBAN2, NIPAL3, NIT1, NKX2-3, NMNAT1, NOSTRIN, NPDC1, NPY1R, NR1H2, NR1H4, NR1I2, NR3C2, NR5A2, NT5C2, NUCB1, NUDT18, NXPE1, NXPE4, OAF, OAS1, OASL, OCEL1, OGN, OPLAH, OPN3, OPTN, ORMDL2, OS9, OSBPL1A, P2RX4, P2RY1, P2RY2, P3H2, PACSIN2, PADI2, PAFAH2, PAG1, PALS1, PAPSS2, PAQR5, PAQR8, PARM1, PARP12, PBLD, PC, PCK2, PCOLCE2, PCSK7, PDCD6IP, PDE6A, PDE8A, PDE9A, PDGFA, PDK4, PDLIM1, PDLIM2, PEX11A, PEX26, PFKL, PFN1, PGAP3, PGAP4, PGAP6, PGCKA1, PGM1, PGPEP1, PHACTR4, PHF23, PHGR1, PHLPP2, PHYH, PHYKPL, PI4KA, PIGS, PIGZ, PIK3C2B, PIM1, PINK1, PIP4K2C, PITPNA, PITPNM1, PITPNM3, PKIB, PKP3, PLA2G2A, PLA2G4F, PLAC8, PLAUR, PLCD1, PLCD3, PLCE1, PLCL2, PLD3, PLEC, PLEKHA6, PLEKHA7, PLEKHG6, PLEKHH1, PLIN3, PLLP, PLOD2, PLPP1, PLPP2, PLXNA2, PMM1, PNMA1, PNPLA6, POLD4, PPARD, PPFIBP2, PPIC, PPP1CA, PPP1R13B, PPP1R14C, PPP1R14D, PPP1R15A, PPP1R16A, PPP1R36, PPP2CB, PPP2R1A, PPP2R3A, PPP4C, PRAG1, PRDX6, PRELID2, PRKACB, PRKAR2B, PRKCD, PRKCSH, PRKCZ, PRLH, PRR13, PRR15, PRR15L, PRRG2, PRRG4, PRSS12, PRSS2, PRSS3, PRSS8, PSAP, PTGDR, PTGER4, PTK2B, PTK6, PTP4A1, PTPN21, PTPRF, PTPRH, PTPRR, PXMP2, PYY, QSOX1, RAB11FIP1, RAB17, RAB1B, RAB25, RAB27A, RAB5B, RAB8A, RAB9A, RABAC1, RALB, RAPGEFL1, RARRES1, RASSF6, RASSF7, RBKS, RBM24, RBM47, RCAN2, REEP3, RELB, RELL1, RER1, RERGL, RETREG1, RETSAT, RFK, RGP1, RGS3, RHBDD2, RHBDL2, RHOC, RHOF, RHOG, RHOU, RHPN2, RILP, RIMS3, RIOK3, RIPK1, RIPK3, RNASE1, RNASEL, RNF10, RNF125, RNF135, RNF167, RNF185, RNF186, RNF19B, RNPEP, RORC, RPS6KA1, RRAS, RRBP1, RSAD2, RSPH1, RSPO3, RUNDC3B, RUSC1, RXRA, S100A14, S100A16, SACK1E, SACK1F, SACK1G, SAMD13, SAMD9, SAMD9L, SATB2, SCAMP2, SCARA5, SCG2, SCGB2A1, SCGN, SCIN, SCNN1A, SCNN1B, SCNN1G, SDF4, SDHA, SDSL, SEC24C, SECTM1, SELENBP1, SELENOS, SEMA4B, SEMA4G, SEMA6A, SEMA6D, SERINC1, SERINC2, SERTAD1, SESN2, SFN, SFRP1, SFRP2, SGK1, SGK2, SGPP2, SGSM3, SH2B3, SH3BGRL2, SH3BGRL3, SH3GLB1, SH3GLB2, SH3KBP1, SH3RF1, SHROOM3, SI, SIAE, SIDT1, SIDT2, SIGIRR, SIPA1L2, SIRT6, SIRT7, SLC10A3, SLC13A2, SLC16A5, SLC16A9, SLC17A4, SLC17A5, SLC1A1, SLC20A1, SLC20A2, SLC22A23, SLC22A5, SLC25A1, SLC25A11, SLC25A20, SLC25A23, SLC25A25, SLC25A34, SLC26A2, SLC26A3, SLC27A4, SLC28A2, SLC2A13, SLC30A10, SLC30A4, SLC31A2, SLC35A3, SLC35A4, SLC35C1, SLC35D1, SLC36A1, SLC37A1, SLC39A5, SLC39A7, SLC41A2, SLC44A2, SLC44A4, SLC46A3, SLC4A4, SLC51A, SLC51B, SLC60A1, SLC61A1, SLC67A1, SLC6A19, SLC6A8, SLC9A2, SLCO2A1, SMAD7, SMCO4, SMIM14, SMIM22, SMIM31, SMIM32, SMIM5, SMPD1, SMPD3, SMPDL3A, SMPDL3B, SNX9, SOCS6, SOWAHC, SOX8, SPARCL1, SPATA20, SPECC1, SPECC1L, SPHK2, SPIB, SPINK4, SPINK5, SPINT1, SPMIP4, SPON1, SPPL2A, SPSB1, SPTSSA, SQOR, SRI, SRPX, SSBP3, SSPN, ST14, ST3GAL4, ST6GALNAC6, STAP2, STARD10, STARD5, STMN2, STPG1, STRADB, STRN4, STX12, STXBP2, STYK1, SUGCT, SULT1A1, SULT1A2, SULT1B1, SUN2, SUSD6, SYNC, SYNPO, SYNPO2, SYT17, SYTL2, SYTL5, TADA2B, TAPBPL, TBC1D10A, TBC1D2, TBC1D9, TCEA3, TCF7L2, TCN2, TCTA, TDP2, TECPR1, TENT5A, TENT5C, TEP1, TESK1, TESK2, TEX11, TFCP2L1, THAP4, THOP1, THRB, TIAM1, TICAM1, TINF2, TJP3, TLCD2, TLCD4, TLE5, TLN2, TLR3, TM4SF5, TM6SF2, TMBIM6, TMC4, TMCC3, TMEM100, TMEM115, TMEM120A, TMEM125, TMEM127, TMEM131, TMEM139, TMEM140, TMEM171, TMEM176B, TMEM184A, TMEM220, TMEM238L, TMEM250, TMEM37, TMEM44, TMEM45B, TMEM50A, TMEM53, TMEM54, TMEM61, TMEM72, TMEM9B, TMPRSS2, TMPRSS4, TMT1A, TMT1B, TNFRSF11A, TNFRSF14, TNFRSF1A, TNFRSF21, TNFSF10, TNFSF13, TOM1, TOX, TP53I3, TP53INP2, TPK1, TPRG1L, TPRN, TRAF3IP2, TRAK1, TRAK2, TRANK1, TRAPPC1, TRAPPC14, TREH, TRHDE, TRIM15, TRIM31, TRIM47, TRIP10, TRPM4, TRPM6, TSLIG3C, TSPAN1, TSPAN15, TSPAN3, TSPAN7, TSSC4, TST, TSTD1, TTLL6, TUBAL3, TUBB2A, TWF2, TXNDC11, TXNIP, UBAC1, UBE2M, UGCG, UGDH, UGP2, ULK3, UNC13B, UNC5B, UPP1, UQCRC1, USP2, VAMP2, VAMP8, VASP, VDAC2, VDR, VILL, VIP, VIPR1, VLDLR, VPS35L, VPS37B, VPS39, VPS4B, VSIG10, VSIG2, VSIR, WBP1L, WBP2, WDR1, WHAMM, WIPF2, WLS, WSB2, XDH, YIPF3, ZBED1, ZBTB16, ZBTB48, ZBTB7B, ZBTB7C, ZDHHC12, ZDHHC7, ZFAND2B, ZFP36, ZFYVE1, ZFYVE21, ZFYVE27, ZG16, ZNF513, ZNF575, ZSWIM6, ZZEF1

Column: 12885_2022_9479_MOESM1_ESM.xlsx-Table_S17-Unnamed_2
Genes (28): ABCB1, ARPC1A, ASL, C3orf70, CCRL2, CRYL1, CYB5D2, CYP27A1, DQX1, FABP1, GADD45A, GPR35, HRAS, ID1, IER2, JCHAIN, MAF1, MEP1A, PDE3A, POR, PSMD3, SLC25A39, SMIM24, SOWAHA, SSUH2, TCIRG1, TFF1, XPNPEP2

Column: 12885_2022_9479_MOESM1_ESM.xlsx-Table_S18-Unnamed_3; 12885_2022_9479_MOESM1_ESM.xlsx-Table_S19-Unnamed_3
Genes (88): ADAP1, ANKS3, AOC1, AOX1, ARB2A, ARF1, ARFGAP1, ARPC1B, ASPHD2, ATP10D, BAP1, C12orf43, CARMIL3, CASP1, CCDC9B, CHKB, CHMP1A, CHN2, CIMAP1D, CIMIP1, CPSF4, CRELD1, CTNNA2, CXCL9, DYNC2H1, EBLN2, EFNA1, FASTK, FRMPD3, GBP4, GNG3, GPC4, GPX7, GSTM1, GSTM2, GSTM4, HES7, HGS, HLA-DMA, HLA-DRA, HLA-DRB1, ID1, IER2, IFT52, IGFALS, IL17B, IMPDH1, ITPKC, MAP1LC3A, MED24, MED29, MLXIPL, MOK, MORN2, MOSPD2, MT-CO2, NAMPT, NFATC2IP, NOL10, NSA2, OGFOD2, OR6B1, PAQR4, PCK1, PFKFB4, PIDD1, PRKCD, PROCR, PTPN20, RBM38, SAT1, SLC35D1, SLC4A2, SNX7, SPAG4, SPZ1, STX1A, TEX46, TGM5, THAP8, TLR2, TRPM4, WDR83, XPNPEP2, ZFYVE27, ZNF486, ZNF528, ZNF783
